Paper: PMC12261105
Gene lists read by software from the paper's tables and supplementary files (Rummagene). Names were converted to human gene symbols, whatever the organism studied; row order is not kept.

Column: dgaf170.nxml-Table_2-Gene_s_involved
Genes (9): CLCN5 CTNS FGFR1 GNAS INPPL1 NHERF1 PHEX SLC34A1 SLC34A3
